Paper: PMC9623236
Source: Rummagene, which extracts columns of genes from supplementary tables. Genes are given as human symbols even where the study used another organism, and not in the table's order.

Column: ccr-22-1115_supplementary_tables_1_suppts1.xlsx-S3-Supplementary_Table_S3_List_of_covered_genes_by_MSK-IMPACT_assay
Caption: Click here for additional data file
Genes (504): SRC AGO1 PRKD1 KDM5C AGO2 SUFU SDHC AKT2 SPOP CCNE1 CASP8 IRS2 PIK3R2 SMARCD1 GPS2 ATXN7 ERCC2 CYLD MDM2 BRD4 EZH1 XIAP IGF2 FLCN NUP93 PALB2 BMPR1A RYBP PIK3CA HGF TMEM127 ZFHX3 HRAS NRAS AURKB CDC73 GRIN2A PDGFRA BRIP1 H3C13 TBX3 RAD21 MTAP RARA PDCD1 BCL6 EPAS1 INPP4A CCNQ COP1 KBTBD4 H3C11 UPF1 ALK FGFR4 CDKN2C INHA MET SLX4 TCF3 KLF5 E2F3 TET2 CDK8 SETD2 TSC2 RAB35 DCUN1D1 EGFL7 NADK MYCL EP300 H3C10 CTNNB1 PAK1 DDR2 PIK3C3 PRKAR1A RAD50 PPARG ARID1A PIK3CB NOTCH3 MYD88 KMT2C SLFN11 SDHB HOXB13 IGF1R H3C12 PPP4R2 KMT2B CTR9 RASA1 ASXL1 BBC3 JAK2 ARAF NKX2-1 EPHA7 ATM CBFB DROSHA AMER1 MED12 TRAF2 IL10 BCOR INPPL1 FOXL2 SUZ12 CENPA RAC1 DNMT1 AXL LATS1 GNAQ FGF3 KMT2A RXRA RNF43 REST XPO1 POLD1 EIF4E H3C3 B2M YAP1 SMARCE1 LATS2 RTEL1 CD79B SMAD4 PNRC1 FAT1 CUL3 CDKN1B FOXO1 SYK PAX5 SMAD2 MAD2L2 TGFBR2 GSK3B JUN MALT1 NTRK2 YES1 BCL10 ABL1 CCND1 SMO RRAS PGR H3C6 RB1 CDKN1A SH2B3 AKT3 HNF1A ANKRD11 STK11 ZNRF3 FOXA1 VHL GNB1 PDCD1LG2 GREM1 ERBB4 MSH2 BCL2L1 PRDM1 MSH6 REL BIRC3 SHQ1 FH CDC42 FBXW7 TENT5C BARD1 ARHGAP35 RAD51D MAP2K2 INSR KDR CYP19A1 CALR ATRX CRLF2 ASXL2 NCOA3 TERT GAB1 POLE JAK3 SDHAF2 TP53 TRAF7 PPM1D PMS2 NSD3 RRAGC EPCAM ARID5B LZTR1 STAT3 MUTYH NTRK1 U2AF1 TRIP13 PDPK1 FLT4 CD79A MAX LYN CXCR4 WT1 KMT5A ETV1 ETAA1 MEN1 GLI1 PTEN CTCF MTOR PAK5 ERBB2 CHEK1 PRDM14 NSD1 SESN2 SOX2 RHEB IKBKE CYSLTR2 SMARCA4 FUBP1 ERCC3 BAP1 IL7R BRAF ARID1B STAT5A GATA1 SOX17 BABAM1 RAD51B USP8 SESN1 KNSTRN SMARCB1 ERCC4 PIK3CD TAP1 ARID2 NCOR1 EPHB1 XRCC2 IDH1 H3C7 CCND3 ID3 TSHR CEBPA DOT1L SPRED1 SETDB1 PTCH1 SF3B1 AURKA ELOC H3C14 NOTCH2 FLT3 IKZF1 MLLT1 PBRM1 CDKN2B FGF19 CTLA4 HLA-A RPTOR ERBB3 RECQL4 RAD51 PLK2 H3-5 INPP4B RIT1 BCL2 IGF1 DAXX SDHD MST1 MSI2 FANCA AKT1 RICTOR PPP6C SMAD3 IRS1 ABRAXAS1 INHBA RHOA POT1 RBM10 SH2D1A JAK1 RPS6KA4 CSDE1 CBL MST1R STK40 EGFR GAB2 H3C8 CIC WHR1 SHOC2 TAP2 TNFRSF14 ETV6 ESR1 IRF4 MAPK3 DNMT3A PRKCI PHOX2B WWTR1 MEF2B MLH1 ROS1 MDC1 TOP1 NBN PMS1 ICOSLG LMO1 SERPINB3 FGFR3 TEK KMT2D GNA11 DIS3 MDM4 PIK3R1 NKX3-1 CARM1 CREBBP MYOD1 RET ERG KIT FYN H3C4 FGFR2 TET1 PMAIP1 DICER1 ACVR1 SRSF2 FOXP1 NFE2L2 RAC2 AXIN1 ERRFI1 H1-2 H3C1 MAP2K1 PREX2 MAP3K13 TMPRSS2 KLF4 PTPRT PTPRD KDM6A CDK12 EPHA3 PIK3C2G EIF4A2 IDH2 BLM SPEN PLCG2 NF1 RAD51C SMYD3 CCND2 EIF1AX CMTR2 H3C2 EED VEGFA DNAJB1 PRKN CARD11 MPL SPRTN PTP4A1 HLA-C RECQL SOCS1 EZH2 TP53BP1 STAG2 SERPINB4 MSH3 PIK3CG BRCA2 FLT1 CD276 TCF7L2 STAT5B GATA2 NOTCH4 H2BC5 H3-4 BRCA1 DNMT3B NF2 KEAP1 NUF2 VTCN1 PTPN11 SOX9 MYC MRE11 CD274 RAD52 APLNR PTPRS CRKL ERCC5 CDK6 ALB KDM5A BCL2L11 PPP2R1A MITF EPHA5 PGBD5 SCG5 MSI1 PARP1 H3-3B NEGR1 NFKBIA TGFBR1 MAPK1 SDHA TSC1 RPS6KB2 IFNGR1 H3-3A AR CSF3R MAPKAP1 HLA-B MAP3K14 SMARCA2 FANCC FGF4 TP63 CSF1R CDK4 RUNX1 PDGFRB RAF1 MAP2K4 KRAS SESN3 MCL1 AXIN2 MAP3K1 TNFAIP3 MYCN PIM1 GATA3 CHEK2 BTK ELF3 NSD2 ATR DUSP4 ZRSR2 ERF ALOX12B GNAS APC MGA RAD54L CDH1 NTRK3 NTHL1 NPM1 FOXF1 PHF6 NOTCH1 PIK3R3 FGFR1 CDKN2A RRAS2 SOS1

Column: ccr-22-1115_supplementary_tables_1_suppts1.xlsx-S9-Supplementary_Table_S9_Gene-based_list_showing_the_rates_of_genomic_alterations_in_Rb-proficient_versus_Rb-deficient_SCLCs
Caption: Click here for additional data file
Genes (360): CDK4 MAP2K1 ESR1 PTEN GATA3 AURKB ETAA1 AMER1 GLI1 LMO1 CDKN2B GNA11 RTEL1 AKT3 PIK3C2G HNF1A ACVR1 POLD1 ERBB2 MST1 TSC1 ERF ABRAXAS1 DNMT3B BABAM1 RPTOR TERT FH ATM MDC1 IKZF1 TBX3 ARID1B KDM6A IRS1 IL10 NF1 BIRC3 TRAF7 CTR9 NSD2 CRKL MAP3K1 PAK5 PDCD1LG2 FGF19 SDHA ETV6 IDH2 GRIN2A CD79B RAD51B H2BC5 EPHA7 CBFB SESN1 CTNNB1 EZH1 SHOC2 UPF1 SYK JUN SERPINB4 AURKA CSF3R WT1 MSI1 KEAP1 MRE11 ERRFI1 HRAS SMAD3 SMARCA4 AKT1 RRAGC FGFR4 ANKRD11 PAX5 INHBA NOTCH4 KMT5A LZTR1 INPPL1 PGR PIK3R2 PPP4R2 XIAP RAD50 FUBP1 NBN E2F3 MEN1 FGFR2 INSR ALB CXCR4 PMS1 FLT1 SLX4 HOXB13 ZNRF3 MSH3 HLA-B GNAQ MAX BCL2 MPL SESN3 PLCG2 FYN CDK8 INPP4B PDCD1 TEK WHR1 MCL1 SOX2 PARP1 KMT2B GATA1 PRDM1 FLCN TSC2 SOX17 MSH2 SMO RNF43 NEGR1 CSDE1 RYBP NUP93 INPP4A FANCA H3C6 CSF1R STAT5B RHOA KLF4 PTCH1 EPCAM MALT1 CIC CD274 XPO1 CUL3 CARD11 KNSTRN BARD1 IL7R FBXW7 ASXL2 PALB2 TCF7L2 H3C1 CHEK1 EP300 BTK BRD4 SMARCA2 PBRM1 NCOR1 IRS2 ERCC3 VTCN1 CYLD H3C10 EGFR RARA DNMT1 STAG2 TAP2 PLK2 POLE ATRX VEGFA PIK3CD MYCL H3C2 GNAS H3-3B MTOR KMT2A PMS2 FLT4 LATS1 PTPRS RUNX1 ERCC4 HGF MSH6 TMPRSS2 TP53 SMAD2 STAT5A EGFL7 BRCA1 SDHAF2 SH2D1A NPM1 LATS2 GPS2 RASA1 PPP6C PNRC1 NOTCH3 CTLA4 SUZ12 SESN2 TGFBR1 NOTCH1 DOT1L CCND2 MITF ELF3 RXRA FOXO1 ASXL1 YAP1 SOX9 ZRSR2 FLT3 ERBB4 MST1R SPEN DNMT3A RET AXIN1 AXIN2 ROS1 FOXP1 PPM1D NTRK2 PRKN TAP1 MUTYH PTP4A1 IGF1 RPS6KA4 MDM2 TP53BP1 ARID1A PIK3CG BCL2L11 KMT2C ZFHX3 DIS3 MYD88 AR DUSP4 EPHA3 KDM5C RAC2 CD276 ALK CREBBP RICTOR SH2B3 ICOSLG SHQ1 SMARCB1 TET2 CDK12 CTCF MGA CDC73 SOCS1 H3-3A PRKD1 PTPN11 PTPRT EIF1AX ERBB3 COP1 TGFBR2 IGF2 GATA2 ABL1 EZH2 PDGFRB CDKN2A DNAJB1 MLH1 RBM10 KMT2D FANCC CBL BRAF ERCC5 CDKN1B JAK2 TOP1 IFNGR1 TNFAIP3 CENPA GSK3B CYP19A1 CHEK2 SMAD4 NRAS PIK3R1 H3C4 TSHR NOTCH2 IKBKE MYCN BMPR1A MYOD1 FAT1 RB1 IGF1R SUFU RPS6KB2 JAK1 SOS1 ETV1 FGFR3 TRAF2 ARAF SRC PTPRD PIK3C3 PHOX2B NTRK3 B2M NSD1 IRF4 NSD3 CCNE1 CASP8 DICER1 BLM CEBPA DROSHA BRCA2 XRCC2 SDHD ALOX12B SMYD3 TNFRSF14 NFE2L2 CALR SF3B1 JAK3 PPARG ATR BRIP1 BCOR NTHL1 MDM4 CDH1 RAD51D SETD2 STK11 APC MED12 DAXX RAD54L TCF3 STAT3 RRAS
